Paper: PMC8059171
Source: Rummagene, which extracts columns of genes from supplementary tables. Genes are given as human symbols even where the study used another organism, and not in the table's order.

Column: 12862_2021_1794_MOESM2_ESM.xlsx-S13_Homogeneous_gene_list-Genes_from_homogeneous_families
Caption: list of significantly differentially expressed genes (DEGs) for each pair of regions (Additional file **2**)  Additional file 2. Supplementary tables
Genes (257): CAV1, RBM10, TFAP2C, UBE2E2, HBG2, CREBBP, CAPS, PCMTD1, ABI2, HOXA4, PILRB, DDX39B, RABL2A, RUMY4, SYNE2, LANCL2, COX6A2, CMTM1, CELA2B, TM2D2, SOX6, MAML1, LYG1, RSBN1L, HOXC5, CD3D, ZIC2, RUMY2, HBG1, USH1G, CAV2, PILRA, PAPOLG, GPRIN3, FAM193A, HOXB5, LRRC23, EP300, AKAP8, LNX2, UBE2E3, FAM193B, KIF26B, DLEC1, HOXB6, GPRIN2, MMD2, MADD, TMEFF2, ZIC3, MIA3, APCDD1, SLFN13, SLC46A2, GPHRB, HEXIM2, TNRC6C, CELA3A, EOLA2, ZP2, HOXD8, RIBC2, SEC24D, TMEM14C, HEXIM1, ZNF875, KIF26A, ARHGEF18, CD3E, COL6A1, ZNF292, IRF2BP1, HOXB2, OAS2, SMN2, MAML2, HOXC4, CLCNKA, NR5A2, SEC24C, PAXIP1, SLC43A1, SMN1, SKOR2, ARHGEF5, MKNK2, EZH1, RABL2B, RBMS1, ZIC5, HOXB4, RUMY1, ATN1, PCMTD2, DRC9, TMEM176A, SPRR1A, MZT2B, BARHL2, DCLRE1B, PDE3A, MDC1, FUS, ZIC4, LRGUK, CMTM2, GPBP1, LANCL3, CAPSL, CTRB1, HYDIN, TMEM14B, RIBC1, REG1A, AEN, MAML3, PER2, ABI1, CD3G, EOLA1, BARHL1, IFT70A, GPHRA, RSPH10B, ARHGEF2, CTRC, APCDD1L, ZP1, SOX5, JAKMIP3, CBX5, MKNK1, MTCL1, RERE, SBF1, INO80D, SKOR1, GYS2, C1QTNF12, ZIC1, MTCL2, CLEC18B, TNRC6A, CELA3B, TRIM73, HOXA6, HOXA5, IRF2BPL, RBM6, HOXB8, COX6A1, HBE1, ZSCAN2, BCL9, KHDC4, HMX3, ISG20, EZH2, MIA2, ANKS4B, TMEM176B, SAMSN1, DHX57, BCL9L, AKAP8L, UBAP2L, HOXA2, PAPOLA, UBAP2, LYG2, HOXA7, SKIL, IFT70B, OAS1, CCZ1, NR5A1, ESPNL, TFAP2E, COL28A1, AVP, CCDC146, RAD17, SLFN5, PLGLB2, RSPH10B2, DDX46, RFC5, TMEM54, OAS3, KANSL2, CCZ1B, SPRR1B, OXT, EWSR1, TRIM74, IFI44, MSANTD3, MZT2A, PLGLB1, SASH3, DRC10, RLF, RSBN1, KRTCAP3, CLEC18C, TM2D3, CLCNKB, HOXA1, PER1, TMEM14A, TRIM72, CELA2A, RBM5, SLC43A2, DCLRE1C, ESPN, MMD, GYS1, ARHGEF35, DHX36, SLC46A1, REG3G, CTRB2, PVALB, REG3A, FAM168B, TFAP2A, PON1, PATJ, SYNE4, OASL, SPRR3, SLFN12L, UNK, RBMS3, CBX1, DHRS4L2, GPBP1L1, PDE3B, TFAP2B, PON2, RUNX3, JAKMIP2, IFI44L, HMX2, TRIM62, CFAP58, REG1B, DHRS4, SKI, UNKL, FAM168A, RUNX1, DDX39A, OCM, HOXC6, ERFE
